Gene lists read by software from the paper's tables and supplementary files (Rummagene). Names were converted to human gene symbols, whatever the organism studied; row order is not kept.

Genes (7): AQP1, AQP3, AQP4, AQP8, GAPDH, IL6, TLR4
Column: Table1.docx-0-Gene_name

Paper: PMC12258048
